Paper: PMC13664870
Source: Rummagene, which extracts columns of genes from supplementary tables. Genes are given as human symbols even where the study used another organism, and not in the table's order.

Column: v1.xml-Table_2-Substrate
Genes (5): IFIH1, STING1, RIGI, TRIM25, MAVS
